Paper: PMC11731505
Source: Rummagene, which extracts columns of genes from supplementary tables. Genes are given as human symbols even where the study used another organism, and not in the table's order.

Column: main.nxml-Table_1-Gene
Genes (10): APC ATR BRAF CTNNB1 FBXW7 KRAS PHLPP1 POLE PTEN RNF43
